Paper: PMC7581259
Source: Rummagene, which extracts columns of genes from supplementary tables. Genes are given as human symbols even where the study used another organism, and not in the table's order.

Column: ao0c03206.nxml--gene_symbol
Caption: of 4 year-old DMD boys compared to 4 year-old healthy controls (Figure 3A,B and **Table 1**)  List of Serum Proteins that Were Significantly Found Altered in Their Levels in 4 Year-Old DMD Patients (n = 9) Relative to Age-Matched Healthy ControlsaElevated proteins in DMD patient vs healthy control studyTNNC2SMTNL1TPM2ENO3CKMPYGMTNNC1MYH2PDLIM5MBCA3TCAPMYOM2TNNI1PKMMYOM3MYH7TPM1PFKMMYL1ALDOATTNPGM1CKBFLNCALDOCPLECMYBPC1GPTGOT1GSTM2PSMB1LDHBDLDUGP2Decreased proteins in DMD patient vs healthy control studyPIK3CBTMSB4XCOTL1CA2PGDCFL1BLVRBFLNATBX10ERBB3CCDC85CLRR1DEFA1KCTD3PCSK1NTKTSPP1LCN2CNDP1AGTFCN1SPON1RNF34BASP1CPN2LTFLGALS3BP
Genes (62): AGT ALDOA ALDOC BASP1 BLVRB CA2 CA3 CCDC85C CFL1 CKB CKM CNDP1 COTL1 CPN2 DEFA1 DLD ENO3 ERBB3 FCN1 FLNA FLNC GOT1 GPT GSTM2 KCTD3 LCN2 LDHB LGALS3BP LRR1 LTF MB MYBPC1 MYH2 MYH7 MYL1 MYOM2 MYOM3 PCSK1N PDLIM5 PFKM PGD PGM1 PIK3CB PKM PLEC PSMB1 PYGM RNF34 SMTNL1 SPON1 SPP1 TBX10 TCAP TKT TMSB4X TNNC1 TNNC2 TNNI1 TPM1 TPM2 TTN UGP2

Column: ao0c03206_si_002.xlsx-Table_S3-Unnamed_2
Caption: ao0c03206_si_002.xlsx
Genes (642): A1BG A2M ABI3BP ACAN ACE ACTB ACTC1 ACTN1 ADA2 ADAMTS13 ADAMTSL4 ADGRF5 ADGRG4 ADGRG6 ADIPOQ AFM AGT AHSG AHSP AK1 ALB ALCAM ALDOA ALDOB ALDOC AMBP AMY1A ANG ANGPTL3 ANPEP ANXA1 AOC3 APCS APLP1 APLP2 APMAP APOA1 APOA2 APOA4 APOA5 APOB APOC1 APOC2 APOC3 APOC4 APOD APOE APOF APOH APOL1 APOL2 APOM APP ARHGDIB ATRN AXL AZGP1 B2M B3GNT8 B4GAT1 BASP1 BCHE BLVRB BPGM BRD2 BRIP1 BST1 BTD C1QA C1QB C1QC C1R C1RL C1S C1orf56 C2 C3 C4A C4B C4BPA C4BPB C5 C6 C7 C8A C8B C8G C9 CA1 CA2 CA3 CACNA2D1 CALR CALU CAMP CAND1 CAPN1 CAPNS1 CASP14 CAST CAT CAVIN2 CCDC85C CD109 CD14 CD163 CD248 CD44 CD5L CD93 CD99 CDADC1 CDH1 CDH13 CDH2 CDH5 CDH6 CDHR5 CDKL1 CETP CFAP210 CFB CFD CFH CFHR1 CFHR2 CFHR3 CFHR5 CFI CFL1 CFP CHGA CHI3L1 CHL1 CILP2 CKB CKM CLEC11A CLEC3B CLIC1 CLSTN1 CLU CNDP1 CNTN1 CNTN4 CNTRL COL11A2 COL18A1 COL1A1 COL5A1 COL6A1 COL6A3 COLEC10 COLEC11 COMP CORO1A COTL1 CP CPB2 CPN1 CPN2 CPQ CR1 CR2 CREB3L3 CRISP3 CRP CRTAC1 CSF1 CSF1R CSPG4 CST3 CTBS CTSA CTSB CTSD CTSF CTSH CTSS CYCS DAG1 DBH DCD DEFA1 DHX8 DKK3 DLD DNPH1 DPEP2 DPF1 DPP4 DPP6 DSG1 DSG2 DSP ECM1 EFEMP1 ENG ENO1 ENO3 ENPEP ENPP2 EPHA4 ERBB3 EXT1 EXT2 EZR F10 F11 F12 F13A1 F2 F5 F7 F9 FABP3 FABP5 FAH FANCG FAP FBLN1 FBN1 FCGR3A FCN1 FCN2 FCN3 FERMT3 FETUB FGA FGB FGG FLNA FLNB FLNC FLT4 FN1 FSTL1 FUCA1 FUCA2 GAK GALNS GAPDH GC GDI1 GGCT GGH GGT5 GLIPR2 GNPTG GOLIM4 GOLM1 GOT1 GP1BA GP5 GPI GPLD1 GPNMB GPT GPX3 GSN GSR GSS GSTM2 GSTO1 GSTP1 GUCY2F GXYLT1 H2AC4 H2BC18 H3C1 H4C1 H6PD HABP2 HBA1 HBB HBD HEG1 HGFAC HLA-B HMCN2 HMMR HNRNPK HP HPD HPR HPSE HPX HRG HRNR HSD3B2 HSP90AA1 HSP90B1 HSPA1A HSPA5 HSPA8 HSPG2 HUWE1 HYAL1 HYOU1 ICAM1 ICAM2 ICAM3 IDH3B IFI6 IFRD2 IGF1 IGF2 IGFALS IGFBP1 IGFBP2 IGFBP3 IGFBP4 IGFBP6 IGFBP7 IL1RAP IL6ST INHBC IRF7 ISLR ITGA2 ITGA2B ITGAM ITGB3 ITIH1 ITIH2 ITIH3 ITIH4 JCHAIN KCTD12 KCTD3 KDM5A KIF20B KIN KIT KLKB1 KNG1 KRT1 KRT10 KRT14 KRT16 KRT2 KRT5 KRT6B KRT78 KRT83 KRT9 L1CAM LAMA2 LAMB1 LAMC1 LAMP1 LAMP2 LBP LCAT LCN2 LCP1 LDHA LDHB LEAP2 LEPR LGALS3 LGALS3BP LILRA2 LILRA3 LMNB1 LOXL3 LPA LRG1 LRP1 LRR1 LRRC75A LSAMP LTA4H LTBP1 LTF LUM LYPD3 LYVE1 LYZ MADCAM1 MAN1A1 MAN1A2 MAN2A1 MAN2A2 MARCO MASP1 MASP2 MB MBL2 MCAM MDH1 MDH2 MEGF8 MGAT1 MIA3 MINPP1 MMP2 MMP9 MMRN1 MMRN2 MPO MRC1 MRC2 MSN MST1 MXRA5 MYBPC1 MYH2 MYH7 MYH9 MYL1 MYO15A MYOM2 MYOM3 NAGLU NAIP NAV2 NBEAL1 NCAM1 NCAM2 NDST1 NEO1 NID1 NOTCH2 NRCAM NRP1 NRP2 NTRK3 NUCB1 NXT2 OAF OGN OLFM1 OLFML2B OMD ORM1 ORM2 OSCAR OSMR P2RY14 P4HB PAICS PAPLN PCOLCE PCSK1N PCSK9 PCYOX1 PDCD6IP PDIA3 PDLIM5 PEPD PF4 PF4V1 PFKM PFN1 PGAM1 PGD PGK1 PGLYRP2 PGM1 PHOX2B PI16 PIGR PIK3CB PKHD1L1 PKM PLA2G15 PLA2G7 PLD3 PLEC PLEKHH2 PLG PLS3 PLTP PLXDC2 PLXND1 PNP PON1 POSTN POTEJ PPARD PPBP PPIA PPIB PRDX2 PRG2 PRG3 PRG4 PRKCSH PROC PROCR PROS1 PROZ PSAP PSMA1 PSMA2 PSMA3 PSMA4 PSMA5 PSMA7 PSMB1 PSMB2 PSMB4 PSMB5 PSMB7 PTGDS PTPRF PTPRG PTPRJ PTPRM PTPRS PVR PYGM PZP QSOX1 RAB10 RAPGEF6 RARRES2 RBP4 REG1A REG3A RNASE1 RNF34 RNH1 ROBO1 ROBO4 RPS27A RPS9 RTN4RL2 RUSF1 S100A6 S100A8 S100A9 SAA1 SAA2 SAA4 SDC4 SELENBP1 SELENOP SELL SEMA4C SERPINA1 SERPINA10 SERPINA11 SERPINA2 SERPINA3 SERPINA4 SERPINA5 SERPINA6 SERPINA7 SERPINB1 SERPINC1 SERPIND1 SERPINE1 SERPINF1 SERPINF2 SERPING1 SF3B1 SHBG SIK1 SLC34A3 SLC38A10 SLC3A2 SLC4A1 SMTNL1 SNAPC4 SNED1 SOD1 SOD3 SPARC SPARCL1 SPN SPON1 SPP1 SPP2 SPTA1 SRGN SRP72 SSC5D ST6GAL1 ST8SIA4 SUN3 SVEP1 TALDO1 TBX10 TCAP TCN2 TDRD7 TDRD9 TF TFPI TFRC TGFB1 TGFBI TGOLN2 THAP4 THBS1 THBS4 TIE1 TIMP1 TIMP2 TKT TLN1 TMSB4X TNC TNNC1 TNNC2 TNNI1 TNXB TOR3A TPI1 TPM1 TPM2 TRDN TTN TTR TUBA1B TXLNG TXN UGP2 USP9X VASN VASP VCAM1 VCL VCP VNN1 VTN VWF WARS1 WNK1 WRN XPO6 XYLT2 YWHAB YWHAE YWHAG YWHAH YWHAQ YWHAZ ZC4H2 ZNF267

Column: ao0c03206_si_002.xlsx-Table_S4-Unnamed_1
Caption: ao0c03206_si_002.xlsx
Genes (88): ADAMTS13 AGT ALDOA ALDOC BASP1 BLVRB C2 C4BPA C4BPB CA2 CA3 CCDC85C CFL1 CKB CKM CNDP1 COTL1 CPN1 CPN2 DEFA1 DLD ENO3 ENPEP ERBB3 EXT1 FCN1 FLNA FLNC FUCA1 GC GOT1 GPT GSN GSTM2 HLA-B IGFALS KCTD3 LCN2 LDHB LGALS3BP LRR1 LTF LUM MARCO MB MCAM MMP2 MYBPC1 MYH2 MYH7 MYL1 MYOM2 MYOM3 OMD PCSK1N PCSK9 PDLIM5 PFKM PGD PGM1 PIK3CB PKM PLEC PLG PROS1 PSMB1 PTPRJ PYGM RNF34 SMTNL1 SPN SPON1 SPP1 TBX10 TCAP TIMP2 TKT TMSB4X TNNC1 TNNC2 TNNI1 TPM1 TPM2 TTN UGP2 VASN VNN1 VTN
